Paper: PMC7017803
Gene lists read by software from the paper's tables and supplementary files (Rummagene). Names were converted to human gene symbols, whatever the organism studied; row order is not kept.

Column: Data_Sheet_1.docx-1-Potential_target_gene
Caption: described in Powell et al. (33). SRY (sex determining region Y) and ARTEMIS primers (**Supplemental Table 1**)  Click here for additional data file
Genes (9): ASB5, GRIN2B, HHLA2, JPH1, PLPP4, POLH, RASA1, VEPH1, VPS54
